Paper: PMC7759466 (part 1 of 3)
Gene lists read by software from the paper's tables and supplementary files (Rummagene). Names were converted to human gene symbols, whatever the organism studied; row order is not kept.

Column: 41586_2020_2859_MOESM3_ESM.xlsx-Supp_T5-Unnamed_5
Caption: analysed whole-genome sequencing (WGS) data generated in 426 individuals from ongoing H3Africa studies, including 3**1**  This file contains Supplementary Methods Tables 1-2 and 23 Supplementary Tables (referred to in the main Supplementary Information file)
Genes (20): DYDC2, HFM1, FAT4, RNF145, SMC1B, RIBC2, EPHA6, FRRS1, GNPDA1, FKBP6, EIPR1, WDPCP, SCMH1, ITSN2, SNX24, METTL22, GNL1, TRAF2, KCNE4, SMYD3

Column: 41586_2020_2859_MOESM3_ESM.xlsx-Supp_T5-Unnamed_12
Genes (46): GNL1, CCNF, KCNE4, CFAP61, DYDC2, HMCN1, MEIOB, GRIK2, ARAP2, TNFRSF10D, BICC1, MAGI2, ARHGAP42, KIAA0586, FKBP6, WIPF1, MYH10, WWC2, PAWR, METTL25, CSMD3, EPHA6, SLC9B1, FNBP1, RRM1, C5AR1, ADAMTSL2, CENPP, FRRS1, CLN8, WDPCP, ROBO1, MTA3, WDFY1, ZC3H13, PHKG2, TRAF2, GPHN, ITSN2, SNX24, EXOC4, HMCN2, TRPS1, ROBO2, GATB, ADH4

Column: 41586_2020_2859_MOESM3_ESM.xlsx-Supp_T5-Unnamed_19
Genes (24): WDPCP, ATP1A3, ZC3H13, TNRC6B, HFM1, PCDH10, PCMT1, GPHN, GRIK2, EPHA6, C5AR1, BRIP1, ARHGAP42, ARHGEF1, METTL22, WWC2, BICC1, SNX24, CCNF, HGH1, FRRS1, HMCN2, TRPS1, KIAA0586

Column: 41586_2020_2859_MOESM3_ESM.xlsx-Supp_T5-Unnamed_26
Genes (26): ROBO1, FRRS1, HMCN2, METTL22, PTH2R, PLCL1, ITSN2, PTBP3, SUGT1, C18orf54, DNAJC10, LRFN2, PNLIP, GNPDA1, EIPR1, ERCC2, KIAA0586, WDPCP, SMC1B, EPHA6, KCNE4, GRIK2, SNX24, PCDH10, RNF145, KIRREL3

Column: 41586_2020_2859_MOESM3_ESM.xlsx-Supp_T5-Unnamed_33
Genes (35): FAM120B, KCNE4, CCNF, OR2M7, RNF135, ROBO2, HMCN2, SMC1B, HGH1, ITSN2, PTPRD, CSMD3, SIRAL2, TNRC6B, SNX24, FRRS1, PTBP3, BICC1, MMP26, HPSE, METTL22, CA10, EXOC4, FAT4, ATP1A3, ERCC2, WDPCP, BRIP1, ROBO1, LRFN2, SGCZ, USP31, ARHGAP42, FKBP6, DOCK3

Column: 41586_2020_2859_MOESM3_ESM.xlsx-Supp_T5-Unnamed_40
Genes (19): SMYD3, HFM1, GNPDA1, CCNF, HMCN2, BICC1, DOCK3, HGH1, KCNE4, RNF145, C5AR1, PHKG2, ROBO1, TNRC6B, METTL22, SNX24, WWC2, ITSN2, TRAF2

Column: 41586_2020_2859_MOESM3_ESM.xlsx-Supp_T6-Unnamed_1
Genes (47): HMCN2, CENPP, PAWR, EPHA6, ADH4, KIAA0586, MTA3, SLC9B1, FKBP6, WIPF1, MAGI2, RRM1, GATB, GNL1, FRRS1, PHKG2, KCNE4, BICC1, ROBO1, TNFRSF10D, WDPCP, MYH10, SNX24, FNBP1, EXOC4, ARAP2, ROBO2, METTL25, DYDC2, ARHGAP42, WWC2, WDFY1, HMCN1, GPHN, CISD2, ADAMTSL2, CCNF, ITSN2, TRAF2, ZC3H13, GRIK2, MEIOB, CSMD3, CFAP61, C5AR1, TRPS1, CLN8

Column: 41586_2020_2859_MOESM3_ESM.xlsx-Supp_T6-Unnamed_2
Genes (25): HFM1, WDPCP, CCNF, PCDH10, TRPS1, FRRS1, WWC2, KIAA0586, BRIP1, ARHGAP42, EPHA6, GRIK2, ARHGEF1, ZC3H13, SNX24, TNRC6B, GPHN, METTL22, ATP1A3, HGH1, BICC1, HMCN2, C5AR1, PCMT1, CD79A

Column: 41586_2020_2859_MOESM3_ESM.xlsx-Supp_T6-Unnamed_3
Genes (28): PLCL1, ATP1A3, PNLIP, KIRREL3, RNF145, KCNE4, PTBP3, SNX24, SUGT1, FRRS1, HMCN2, C18orf54, KIAA0586, GRIK5, PCDH10, ITSN2, GNPDA1, PTH2R, EPHA6, GRIK2, EIPR1, WDPCP, LRFN2, ROBO1, DNAJC10, ERCC2, SMC1B, METTL22

Column: 41586_2020_2859_MOESM3_ESM.xlsx-Supp_T6-Unnamed_4
Genes (34): ARHGAP42, HGH1, FRRS1, ROBO2, PTBP3, DOCK3, HPSE, FAT4, ERCC2, WDPCP, FKBP6, FAM120B, CA10, EXOC4, OR2M7, METTL22, SMC1B, CSMD3, SIRAL2, LRFN2, KCNE4, PTPRD, BICC1, BRIP1, RNF135, ROBO1, ATP1A3, SNX24, HMCN2, CCNF, SGCZ, ITSN2, TNRC6B, USP31

Column: 41586_2020_2859_MOESM3_ESM.xlsx-Supp_T6-Unnamed_5
Genes (21): ATP1A3, HMCN2, HFM1, RNF145, HGH1, DOCK3, CCNF, ITSN2, SMYD3, WWC2, PHKG2, TNRC6B, TRAF2, METTL22, ROBO1, BICC1, C5AR1, GNPDA1, SNX24, GRIK5, KCNE4

Column: 41586_2020_2859_MOESM3_ESM.xlsx-Supp_T10-Unnamed_7
Genes (19): HBD, BICC1, USP31, EIPR1, GRIK2, PAWR, CCNF, CENPP, HBB, METTL25, METTL22, SMYD3, C5AR1, COX7A2, LRFN2, PTBP3, ROBO1, TRAF2, ERCC2

Column: 41586_2020_2859_MOESM3_ESM.xlsx-Supp_T11-Unnamed_3; 41586_2020_2859_MOESM3_ESM.xlsx-Supp_T16-Unnamed_3
Genes (25): SLC16A3, TIGD3, MRAP2, CCM2, SH3BP2, STX3, MCRS1, TMBIM6, ACSL1, PRPH, DPF2, ARHGAP17, LAMA5, ARSK, GRK4, PLAT, GPD2, VDAC3, TYR, TMEM154, PAPOLG, TEFM, CC2D1B, KBTBD11, PRICKLE1

Column: 41586_2020_2859_MOESM3_ESM.xlsx-Supp_T12-Unnamed_3
Genes (26): FRMD4B, LMNA, OR1L8, ABL1, VDAC3, C10orf53, GPD2, ID1, PPEF2, ITGAL, UBE2QL1, CIROZ, THEMIS, PIGP, VPS37C, SRL, CSGALNACT1, CD44, SH3TC2, MRAP2, CHRM5, ARSK, HAPLN2, HM13, PLAT, ZNF207

Column: 41586_2020_2859_MOESM3_ESM.xlsx-Supp_T13-Unnamed_3
Genes (22): RAB5C, RGS13, PPFIA3, AP4B1, TMEM131, TRAF1, EPX, TSEN2, CORO1C, FAN1, QKI, USP40, DHX58, PIGR, GPM6A, MPHOSPH9, MTRFR, PGP, EHMT1, ZBTB10, TMEM267, C5orf34

Column: 41586_2020_2859_MOESM3_ESM.xlsx-Supp_T14-Unnamed_4
Genes (5): ABHD12, SERPINA1, ALMS1, TDP1, KCTD1

Column: 41586_2020_2859_MOESM3_ESM.xlsx-Supp_T15-Unnamed_3
Genes (71): KIAA0586, GNL1, CSMD3, F11R, ROBO1, TRPS1, ROBO2, PCDH10, MYH10, FRRS1, DYDC2, WDFY1, CXCL11, WDPCP, ARHGAP42, CLN8, MEIOB, BRIP1, METTL25, ARAP2, EIPR1, KCNE4, FNBP1, EPHA6, METTL22, CENPP, FAT4, PCMT1, RRM1, WIPF1, HGH1, PHKG2, ART3, CISD2, GATB, ARHGEF1, SMC1B, MAGI2, SMYD3, BICC1, HFM1, PAWR, EXOC4, ITSN2, ZC3H13, ADAMTSL2, SCMH1, CFAP61, TRAF2, MTA3, SLC12A8, RNF145, SNX24, ADH4, HMCN2, HSDL2, HMCN1, RIBC2, CD79A, FKBP6, GNPDA1, SLC9B1, ATP1A3, GPHN, ZNF148, CCNF, GRIK2, TNRC6B, WWC2, C5AR1, TNFRSF10D

Column: 41586_2020_2859_MOESM3_ESM.xlsx-Supp_T18-Unnamed_8
Genes (5): SERHL2, ANKK1, TNFRSF10D, UCP3, SARM1

Column: 41586_2020_2859_MOESM3_ESM.xlsx-Supp_T18-Unnamed_9
Genes (5): SERHL2, SARM1, UCP3, TNFRSF10D, GBP3

Column: 41586_2020_2859_MOESM3_ESM.xlsx-Supp_T18-Unnamed_11
Genes (177): DYNLT2B, TGM4, MR1, EPS15, UGGT1, IYD, HBG2, RPS2, CRADD, HTN3, PKD1, STXBP4, MX1, PCSK5, INMT, CLU, SP100, GYPA, F3, FCRL6, HYPK, LILRB1, SCNN1D, TREH, KLRK1, PKP2, PNLIPRP3, TAP2, NACA, MUC16, DNM3, CD38, MPIG6B, PAICS, ADAMTS2, EIF4E, MAP2K7, TPRX1, TRIM22, CLEC4A, SCN1A, CEP290, BCL2L11, ACOT8, RUVBL2, KLK11, HLA-DOB, TNFRSF6B, GTF2H3, DHX58, MMP8, NUP210, SARM1, SIGLEC5, OAS1, PON1, POLR1C, DRC4, CFTR, PALLD, TYK2, CD55, FBXW12, RAN, TROAP, MTOR, DDIT3, SNRNP200, CAMK2B, PCSK6, UCN2, TMPRSS11A, DEFB1, GBP3, PPIE, TAMM41, IRX2, FCGR2A, PLAU, MYOF, PCDHGA1, LBR, MAPK13, TRIM25, KIFC3, DEPDC7, ITK, C5, TGM7, FGD4, SEC61B, PAX5, IKBKB, TLR6, CTSW, TYMS, CD209, JHY, UAP1, NUP98, SNU13, MBL2, TMPRSS11E, HMMR, YAP1, AGER, STAB1, FCN3, CFL1, UCP3, TMPRSS11F, EXOC4, BAD, DSC3, MUC1, TSC22D1, CEP128, TRAP1, RNASEL, MAP3K6, PTPRB, HAVCR1, TICAM1, SETDB2, GSTM4, TBL3, ANKK1, SHARPIN, PTK2, DMBT1, VNN1, ROBO4, KCNJ12, KLK12, TSPAN32, GYPB, RRP1B, CALM2, DNAH8, GZMK, SF3B6, TNFSF14, DYNC2I1, OXA1L, S100A11, C4BPB, MST1R, NAPSA, PPP1CA, GZMB, MUC22, PLAT, RPL36, RPL36AL, IDO1, SERPINE1, PIK3C3, CSN1S1, PTPN22, PER2, SERHL2, TNFRSF10D, VIP, LY6G6C, STAT2, TGM5, TMPRSS4, CRNKL1, TLR10, CHMP5, GFM1, RPL18, PI4KB, AKAP13, PSMC6, CIB1, IL2RA

Column: 41586_2020_2859_MOESM3_ESM.xlsx-Supp_T18-Unnamed_12
Genes (1791): DDX60L, SEPTIN14, DNALI1, DNAH14, FOXR1, NDUFS2, KIF20B, SLC36A4, DERL2, ACAN, KIAA0319L, SLC39A4, NAAA, PPP4R1, HEATR5A, RABEPK, MYH15, OR3A2, OR52J3, INTS11, F7, BCAS3, PPHLN1, PKD2, GLIPR2, NPC2, TBC1D7, PAQR9, KLK13, ABHD5, ZNF880, BAG1, SMG7, ENTPD2, CCDC38, PREX2, ACADSB, ZNF875, UFSP2, PATE1, OTOG, CNPPD1, MKNK2, YWHAH, HMCN1, GJB5, ATP6V0A1, ELP5, CFHR5, COBLL1, PCDHGB3, CCT8L2, OR6Y1, CCDC28A, ZCCHC24, BICD1, OCM2, CD96, BTN3A2, CHAC2, NT5C1B, NOP14, FREM1, LUC7L3, MGAT4D, MYO3A, NADK, UPK3A, ECE2, SHISA5, RNASE9, IL17RB, CPN1, CLNS1A, CALU, PKD1L2, SLC25A25, VPS35L, E2F8, CILP, TRPV4, MOB3C, LRRIQ1, NUDT7, ASH1L, SKOR2, TMPRSS12, ECT2L, NKD2, SLC22A14, COQ6, ZBTB48, PCDHA4, COPS9, LZTR1, ACSM4, HSD11B1L, C22orf39, ASB18, SLC5A9, NRDE2, FLYWCH1, UBA5, FMO1, ADARB1, SLC17A1, PFKL, ITGAD, TNFSF18, PTGDR, ZNF491, WDR31, MGAT2, UBE2D3, PROC, CATSPER3, GIMAP6, UGT2B10, CXXC1, GLYATL3, PCDHGB5, MEA1, NDUFB9, LINS1, C1orf53, SHISA3, TMPRSS6, ZNF589, APOL3, PANX3, KRTAP5-6, GSTA5, CPNE7, MROH6, RBM33, COMTD1, CFAP276, B4GALNT3, ZNF570, ADAMDEC1, MMEL1, HOOK1, PBK, FBXO48, TEX35, RPRD1A, ASCC1, VWA5B1, STARD6, AP1G1, BCO2, ZNF571, HRNR, ANKRD18A, FCSK, ART5, FBXO43, PRH1, TSNARE1, RCAN1, WDR59, CSMD3, PCDHA6, EVPL, ABCA10, VWA3A, TCIM, INSC, BEST4, SLC22A1, GGTLC1, SPAG16, ADCY3, PDPR, ZNF57, PHF19, UNKL, CLEC18C, TFB1M, SGCA, TP53I3, OR2D2, AMY2B, WNK2, LCN2, KRT74, SLC6A9, MMP27, ZNF200, CYP2D6, ACSBG2, SELENOO, DUS3L, TPSG1, BROX, NDUFAF4, CCDC159, PYROXD2, TTN, FLG, SERF2, OR1M1, GPX7, ETFBKMT, ZNF528, GPRC6A, GSDMB, DNAH6, SLC60A2, DARS2, PCSK9, SLC52A2, GABPB2, SERINC5, ZNF419, BHMT2, TOP6BL, PABPC4L, YIPF7, CD33, ACOT11, SLMAP, TRPM5, JUP, ALG14, TMTC4, ACSM3, F10, PITRM1, ICAM5, TUBD1, GGH, RAB37, CYTH1, COL16A1, MATK, HPSE, DUSP28, CPB1, ASB2, SLC18A1, ITPA, PBX4, OR11H4, OTOF, MIIP, DPM2, SEC16A, FLOT2, AOC1, FUT5, ZNF233, ATG12, PLA2G3, H4C1, MYO19, IQCF1, ACADM, COL28A1, CYREN, LMO7, CSHL1, TAS2R7, FN3KRP, TSBP1, TOR1AIP1, ATG4B, VPS37A, SLC36A3, CIDEB, SLC25A41, TCP11, RECQL5, POMT1, OR10C1, MCM8, PDE6B, ERN2, KIF19, DDO, CTU2, PLEKHS1, SLC35F6, ADAMTS4, OR5T2, PLA2G15, BCAR1, RBPJL, TMEM33, DNASE2B, NOX5, TIMELESS, RGS3, RC3H2, GOLGA4, PCBP4, SLC47A1, GNLY, ANKRD16, ZDHHC11, TAAR2, BAZ2B, BMPER, WDR47, MFSD1, TMEM218, PPP1R27, ZNF594, TOMM6, KHK, TXNDC8, EFEMP2, ANKZF1, PREX1, C11orf91, WFDC13, NCOR1, ALPK1, MACF1, PCDHA2, GOLGA6C, APOL1, TPTE2, RPEL1, VPS33A, CD163L1, PDE7B, PLEKHG7, GSTM2, ZDHHC19, NAXD, SLC25A52, SEC31B, ZNF8, ADD2, ANKDD1B, PRSS53, RNF123, ZNF232, NELFE, FSCB, RGS20, TMEM175, ATP12A, BRME1, VKORC1, CEP95, TUBA3C, EIF1, TTC28, ABCB5, NDRG4, BPIFB6, ST3GAL5, RANGRF, CCDC17, MIA3, HAPLN3, SEC23B, KIF2B, RGS6, OPRM1, HMGB4, SELENOF, ANKMY1, DBF4B, ZNF135, ADAM32, PEX3, HTR3D, FCRL3, TINF2, ANAPC16, LAMA4, FKBP2, CAPN8, RAD21L1, EYA4, RBMS2, STKLD1, COPS8, LASP1, ZNF790, ALKBH4, MYBPC2, BLNK, CCDC24, ROBO3, BICDL2, BLTP2, EIPR1, IMPACT, CCDC18, SH3TC1, PLCXD2, OR9G9, ZFYVE16, PTGES3L-AARSD1, CIT, BMP8B, ABCC8, XKR4, MICAL3, NBAS, NMRK2, MAML1, KRTAP9-1, ATP8B3, DUSP11, VCF1, CROCC, ZFHX4, IZUMO2, USP29, ERI2, NOL8, DNAJC8, TSTD2, OR11H12, FDXR, ALG2, UBXN2A, SLC16A11, TMED3, EFHB, NID1, THUMPD2, OR10G7, ASIC4, YLPM1, MCM2, MAP3K9, KRT6C, PYY, MRPL4, RGMA, LST1, CRYBB3, NME6, PAFAH2, SARDH, CTSF, DOCK1, PTPRQ, CEP20, MRPS7, ULK4, LDLRAD1, MED16, TUBB3, TMC3, GLDN, HOMER2, ARRB2, GALNT8, HEATR4, FBXW10B, UNC5CL, EIF4G3, LENG9, HID1, OBP2A, SP140L, ANKLE1, TMEM71, PTPN23, ZNF728, DGCR6, DSTYK, C19orf67, UGT1A10, IDO2, GRIN2A, TMC6, LCMT1, ZNF765, DQX1, LRRIQ3, PIWIL4, COPS7B, JPH3, FREM3, ABHD14A, PLEKHA4, TMEM205, CDHR3, B9D1, PCDHGA7, ERCC6, GOLGA6A, CAST, VN1R4, SPATA6L, KRABD2, MACC1, ERO1B, SLC17A9, UBE2Q2, CRYGN, PPP1R12B, SLC22A24, PEMT, SLC29A2, AUNIP, NOL9, HJURP, UTRN, PRG3, SLC2A6, PCDHA1, KXD1, AACS, DNMT3L, SRD5A1, LTC4S, TMTC3, KLC3, KBTBD12, CORO7-PAM16, CEP57L1, PRLR, GNB1L, GAL3ST4, WDR77, ZNF540, CCDC78, LRRC46, CLEC12B, SURF1, IZUMO4, DEPP1, TRIM67, SLC6A19, SERPINA9, SEBOX, IDI2, PRRG2, CLEC2A, SIGLEC1, HSD17B13, USP45, ASB5, C1orf87, PLCD4, GADL1, NAP1L4, WDR49, RHBG, ADGRD2, GGA3, ABI3BP, ZNF77, CNKSR1, BOLL, CACNG4, DPRX, SKIC2, NT5C1A, P4HA2, CHDH, PEX11G, SETD1B, SLCO4C1, WDR97, CD164, CMBL, TMEM116, DXO, DDAH2, CCP110, ZNF525, RPUSD3, SFRP5, BAHCC1, FTCD, DEUP1, SCPEP1, DMGDH, NBPF20, HYDIN, EBLN1, COMMD5, CCDC8, CYP2A7, ZBBX, APLF, TULP3, ARL6IP5, CPB2, ZNF235, EFL1, ALPK2, BPTF, CCDC60, CPM, CPSF6, TAS2R60, DEAF1, ZNF277, DISP3, ZNF208, DYNC1LI2, CCDC69, PM20D1, CAPN10, GRAMD1C, PCDHGB2, FBN3, IQCH, OR6N2, SEMG1, PFKM, SEC14L4, EXT2, HTRA2, NLRP12, CEP164, HCLS1, SEMA4G, DDX49, REEP5, SLC43A2, PSME3, SMIM43, AREL1, OR10J1, CABP5, UQCRFS1, DRC8, PRICKLE1, MPP7, OR52W1, MANBA, TPK1, ACAD11, GCAT, SPATA20, EDEM1, CNGB3, MCC, OARD1, CUBN, GPR83, OC90, TEX15, ANKRD49, GPR17, YIF1B, PCDHGB7, MNDA, DLL1, DAGLA, RPS6KB2, KBTBD11, ZNF487, ADGRA1, DECR1, CABYR, ZNF133, NUDT16, APOA2, THADA, OR4A16, TG, SH3BP5, FRMPD2, ZNF69, INPP5D, APOL5, DRC2, CYFIP2, GTF2A1, SLC44A3, ZSCAN25, CTDNEP1, STPG3, IFI44L, MTCL1, PCDHGA5, PTPRJ, TMEM176B, ZNF257, GPR135, P4HA3, TRPM1, ABHD12, GLYCTK, ETHE1, DYM, TTLL1, USP5, OR52R1, C11orf16, PCDH10, PNLIPRP1, SLC39A9, GAB4, UMODL1, NAXE, CSMD2, PAPLN, NCEH1, CES5A, VWCE, HTR3A, SPHK2, CHD1L, KLHDC9, ABHD14B, ASPSCR1, HSH2D, TAS1R1, SLC4A11, CENPX, JMJD8, KLRC4-KLRK1, SLC25A45, ATPSCKMT, LRTM3, TUT1, NIPSNAP3A, FAM3B, PARPBP, MBD1, NBEA, TMEM40, GALNT14, RAP1B, BEST1, FSCN1, ATP6V1G3, COX6B2, TULP2, RAET1E, BRICD5, DTNBP1, WDR90, ASB3, SPINK5, TRPM2, CDT1, LIMS2, ARHGEF5, IL22RA2, ZNF433, AGBL3, C7orf33, LSM14B, ZC3H8, PCDHGA6, HSF2BP, SDSL, TMPRSS5, DKK3, ZNF30, CENPS-CORT, PTPN7, KCNMB3, FCRL2, GLE1, CNOT7, COL6A5, SLA, ABCA8, PCDHGA2, CLCN1, THAP7, WFDC1, RMDN1, NECTIN3, GTPBP8, CTSZ, NEIL3, ANO3, DLGAP5, AGPAT1, CCDC97, ZNF804B, ZNF768, SYNJ2, PTGES2, RTEL1, SPATA7, DAOA, OR6A2, TSHZ2, METTL2A, EMG1, OR10Z1, PIWIL3, SLC18B1, SARS2, SLC16A4, SH2D1B, ABCC12, RNF151, SLC10A5, HRG, ZNF76, SLC37A4, MAP9, BPIFA3, PIGV, RNF213, TAS2R46, FIBCD1, LY75, H1-1, WRAP73, CD300C, TBX10, SPNS2, CDK5RAP3, TPRKB, CD1A, SLC44A2, AAMDC, CENPP, RHOC, KRI1, ENAM, SEC31A, HLTF, ENTPD3, DNAH17, NOTO, MKNK1, LILRA2, ALOX15B, NREP, ZNF442, AVEN, KCNMA1, MAP3K3, USP40, PYGL, RLN1, TM4SF19, MEF2B, APOC2, KLHDC7A, MYH11, TTC16, EEF1AKMT3, SPATA24, CDHR1, SNX29, TUBE1, PLA2G4C, UTS2B, SPG11, KIF17, LRRC8E, ETV1, TRMT61B, SORCS2, CST2, SETBP1, UBASH3A, FASTKD3, COL7A1, HSPB6, OR1L8, TP53I11, MRPL43, ADH4, KRT38, PRSS23, AMDHD2, ZNF773, ACSM2B, LMLN, SLC14A2, DYTN, GUCY1B1, CHST4, TRPA1, KRTAP13-1, NAALADL1, TAS2R20, ACAA1, SNX31, PLB1, UBALD1, DLEC1, HOMER3, COMMD7, TP53TG5, CYP2C8, WSCD2, ZNF860, FDFT1, CCDC54, SPMAP2L, ASL, DNHD1, PADI4, CPO, CDK5RAP2, APEX1, SIRPD, AGPAT2, SPMIP4, BPHL, ATP10A, AVIL, MCL1, LONRF1, TRIP6, UGT1A9, OR2T12, VSIG10, TOMM40L, LIME1, VPS13B, BTNL2, FBXL6, PGLS, CLHC1, EFCAB13, SLC38A6, PITX2, ZNF677, FAM47E, RETREG2, HHLA1, FSD2, HMCES, ATG9A, AANAT, MOK, VWA2, CFAP45, UGT2A3, ZIM2, C4orf33, AP3M2, PCDHGA4, PTGER3, ZNF665, FAM151A, ALKBH7, POLQ, CATSPERD, PCDHA8, TRIM16, ULBP3, ATG7, PRB4, PCDHA5, VEGFB, MYBBP1A, PAEP, RASSF6, MON1B, DRG2, HAGH, AS3MT, CD36, EPSTI1, GOPC, PNMA2, TSLIG3C, OBSCN, SPARCL1, SERPINA10, RALGDS, C2orf78, C19orf33, NEBL, SEMG2, GSDMC, KLRC3, SCARA3, SERINC4, ANKMY2, CFAP73, CEACAM4, FYB2, PAG1, ARHGAP8, PTGR1, RBM48, SLC28A1, STAB2, ARRDC1, CLEC9A, SYS1, FAM25A, NAPA, C8orf74, PLA1A, GPR152, KRT16, EPHA6, METTL9, LRRC61, FAHD1, NPC1L1, AKAP12, CSNK1A1L, SVOPL, ATF1, CDH4, DPY19L3, NIT1, LAMB4, PADI3, CYP27B1, DRC12, ADGRF4, TRIM15, CCDC59, ARHGEF4, S1PR5, SLCO2A1, TECPR1, CPTP, OR2T1, PCDHA7, PP2D1, PEX13, RNF32, ZFP2, NGRN, BORCS5, STAU2, OR7G3, NRARP, MOCOS, NLRP14, FAM184B, MS4A14, EPDR1, C9orf43, PMFBP1, TMC2, PGAM2, PODXL2, ICAM4, AARS1, PDE1A, MTX3, LSP1, DSE, HINT1, ZNF80, LY75-CD302, TUBB6, CALN1, PRDM9, DGUOK, PRUNE1, GALNS, TARS3, SPEG, ZNF701, TSPEAR, PTGR2, FNDC7, RIBC2, MIB2, PPIL4, ANO6, HERC2, KLRC1, LCE4A, CARD6, C8orf34, CARD14, COL6A6, KATNAL2, GPRC5D, CPAMD8, NDUFA5, CABP4, UBE2U, DCD, URAD, CPEB3, OTOS, TRIM40, ZNF311, M1AP, GBP7, ZNF516, TEX14, DEPDC5, GPR25, VTA1, SAYSD1, ROS1, ZNF653, ARHGAP42, NPDC1, PTPRH, LRRC74A, ELL3, COL21A1, POP5, DENND6A, C1orf105, CEP162, ZFR2, P2RX5, ZNF747, AGPAT4, MED11, TEP1, ZNF404, SMARCE1, CATSPER4, CST5, CISD2, KIN, TCF4, NUB1, LDLRAD3, KIAA1755, ZNF510, NRG1, SLC22A25, CAMK2G, KDR, PRR12, HSD17B14, LTK, SLC10A6, ZNF488, MRPL10, NOTCH4, TRAPPC2L, MS4A12, SURF4, LRRC9, NFYA, HIRA, DBH, MYL5, OR52E4, CTDSP2, IL40, TJP3, IZUMO3, B3GALT5, SLCO1B1, P2RX7, IFT122, TRAFD1, FAM221A, TMEM38B, CCDC158, PDE1C, AMPD1, REP15, ANO2, ADGRG3, INTS1, NUDT17, KANK1, INKA1, PFKFB4, TRAPPC14, DEDD, ADCY7, AUP1, ZNF25, PHLDB2, DAAM2, WDR55, ARVCF, FANCA, LTB4R2, ECSIT, RBBP8NL, PCDHGA3, BACH1, OR56A3, CLSPN, ZNF440, ECPAS, CAPN11, TRIM5, PCDHGB4, ZNF335, GRK4, GPR15, AOAH, C3orf49, WDR27, GPHRB, PDLIM1, USP6, OVCA2, UGT1A8, MAB21L4, PSMG4, ITPR3, ANGPTL5, GRIN3B, SLC39A2, RUSF1, ZNF470, NWD1, METTL2B, CLEC10A, OSGEP, CPA2, ATL2, QTGAL, ZGRF1, TTLL13, ZNF738, TMEM232, PTPRM, ABCC11, KRABD5, CNTRL, MC1R, CEACAM8, FUT4, NDUFA11, KCNH8, FCRL5, SLC44A4, SWAP70, HAUS6, METAP1D, NBPF14, OR10V1, BAHD1, DMAC2L, ANKRD42, ZGPAT, TCEA3, FETUB, LGALS3BP, KIAA0753, PMCH, ENTR1, BOLA2, ZNF93, POLN, GPR35, LYST, THAP8, OR8U8, GOLM1, RIMBP3, OVCH1, LAMA2, TMEM26, SLC38A12, CORT, SPAG8, ALLC, LRRC40, SURF2, NRDC, GPATCH2L, KLK9, DCT, ATP8A2, TMEM107, NEMF, SPMAP2, ATP2C2, EFCAB5, PKD2L1, RHOD, PARP3, ZNHIT3, OR3A1, SLC27A2, ERG, GPR68, BDKRB1, SUGT1, MMACHC, OR5AC2, MYBPH, TYRP1, CEMP1, CDCA3, ASPM, PYDC2, UGT1A7, REDIC1, EMC9, PRG2, NEK1, GSAP, RBSN, TAF15, TMC8, C11orf21, CC2D1A, CNTN6, FCRLB, CDH2, PDHA2, POTEM, SERGEF, LRRC45, USH1G, COQ8B, D2HGDH, MOB3A, OR2B11, OR52B2, TAS2R42, OR6X1, PASK, DNAH1, PLSCR3, FBXL2, MAP1S, RPUSD2, LPCAT3, TMEM39B, CSPG4, IGF2BP2, C12orf56, CBR1, POLDIP2, PTPRD, LPA, FAAP100, PTCH2, FAIM, ZNF772, GDF5, ERAP2, SLC16A7, MIS18BP1, CD300LG, PPP1R15A, CDKL1, SYNE3, PGF, HTR5A, HAGHL, ZNF282, NUDCD2, FAM81B, ACAD10, DOP1A, CCDC89, TTLL10, OR5L1, DNAH5, CYFIP1, TRPV5, PPP4R2, ARHGEF38, ZNF415, TSN, ZCCHC10, ZNF727, PADI2, FAT1, GBGT1, TAS2R8, DNAH3, CORO7, SIAE, ZMYM2, PFDN2, MARCHF10, NELFB, PUS10, DEF6, SLC12A8, SELENOH, QSOX1, PCDHGA8, CHMP1A, CCDC163, MOB2, FAM194C, CYP4B1, RFX8, EHBP1L1, CHCHD10, UQCC1, EXD3, SLFNL1, KANSL2, AHI1, CROT, PCDHGB6, OR1J4, STRC, CD300LD, MTHFD2L, GRID2IP, NSUN2, DRC9, SH3D19, FHAD1, IL27RA, MAPK15, ALOX15, SFRP4, GP6, OR51G1, PDE11A, PXK, MYDGF, RGSL1, PCDHGA9, PLA2R1, CYP4A22, SLC22A10, ABHD14A-ACY1, NEK11, CENPM, ENDOU, NDE1, RNF5, C1orf198, ALG3, CPZ, PNPLA7, PSG9, NPSR1, C16orf90, UBQLNL, CYP4Z1, PCDHGA10, LARS1, TTLL6, C17orf67, AARSD1, LY9, WHR1, ZNF250, CD300LF, CALHM1, SERPINI2, UPP2, NME8, COL11A1, GCDH, OXCT2, SYTL2, ING2, ANGPTL7, DNAAF1, EFCAB3, PRAMEF2, ADAM18, FPGT-TNNI3K, CES3, PCDHA3, RILPL2, C8orf44-SGK3, CST9L, MTBP, CHN2, DNAH7, AP1M1, DCST2, RALB, MAPT, B3GNT8, KRTAP19-8, DHDH, PRDM4, NUDT13, CACNG5, CCDC33, NHEJ1, ADAM8, TMX2, CST4, VWA3B, SH3BP1, EFCAB6, TSPAN19, WFDC10B, LVRN, CSNK1D, R3HDML, SETD4, ECHDC2, BNIPL, SCUBE2, TBC1D10C, CLEC11A, SLC5A4, HERC6, PCDHB16, SEPTIN8, MCRIP1, ADAMTS13, MRE11, SLC22A4, GDPD4, AGBL2, NEK5, C17orf75, PCDHB8, CTNNA2, TTC22, KCNAB3, OR5M11, PXN, PCDH17, SLCO2B1, SYNM, SLC46A2, AURKAIP1, AKR1C3, MUS81, TBCK, FAM161B, SEL1L2, SLC6A18, PCDHGB1, MTNAP1, ELAC2, ALDH1L1, LY6D, FAM149B1, REXO4, SPOUT1, CTC1, WDR70, SNED1, MMP25, SRP19, ETV3L, PEG3, SLC25A40, TBC1D3, A3GALT2, PCDHA9, GALNT9, ZNF266, ERCC1, TNFAIP8, TEX9, CTSE, ANK2, MRGPRX3, CLEC6A, POLR3C, YIPF3, STARD9, DTHD1, LIPG, LPCAT2, TTC9B, HOOK2, USP39, MIS12, CCNP, SLC25A35, PPWD1, SLC9A4, TIGD6, MET, TNNI3K, PKN3, DPH1, MYOM2, USH1C, BMAL2, SCEL, MMP19, PRICKLE4, LRIT2, FAT3, KLK8, SP9, ABCD4, DCBLD1, DGLUCY, SLC25A47, TEKT3, CBY2, MAP1LC3B2, SMTNL2, ARSJ, OTOP2, SEMA3G, PDE4DIP, HTRA4, MUTYH, SULT1A2, SLC75A1, HOXD9, DHX37, HTR4, LMX1B, SERPINB11, TMT1B, PFDN4, DYDC2, STEAP4, EBLN2, FANCI, ZNF559-ZNF177, DAP, CRACR2A, SLC26A3, NT5C1B-RDH14, RIT1, USP28, HDAC5, ALDH3A2, DMKN, SEC24D, CCNH, ADGRV1, MEIS3, NRAP, SAE1, FXYD3, GJB4, METTL25, CCDC77, ADAM7, SYCE1L, CETP, ZMYM1, RNASET2, ZNF410, TRIM64C, SLC4A5, PAM, SUSD2, EXOC7, PCCB, INTS4, LRGUK, ZNF569, MTSS1, PROSER3, CWC27, HMGXB3, GLG1, GAA, C10orf90, NFATC1, N4BP2, FASTKD1, POU5F1B, AP5B1, TIAM2, UBR2, SLC30A8, CDIPT, TMEM87A, LRIG3, SMTNL1, NOM1, ISY1-RAB43, ADTRP, MTRR, PKHD1L1, ASAH2, NFYC, ABCC10, CLIC3, LRWD1, ZNF559, ADAMTSL3, TMEM267, SYNGR2, VPS50, RESP18, CLPTM1, PPAT, ATP11B, ZSCAN5A, EEF2KMT, ZNF780B, WFS1, NR1H2, ARPC4-TTLL3, TMPRSS7, C6orf132, VSIG8, CHL1, ICOSLG, ZRANB3, ABCA13, ZNF333, SMUG1, LIPC, ISY1, SGIP1, WRN, METTL1, TMEM44, XAF1, FAAP20, POMGNT1, ITGA10, ZNF575, PPFIBP1, ZNF667, OPLAH, THAP4, ARRDC4, STPG4, PLEK2, RSL1D1, SNCAIP, CLEC18B, TMED5, UGT2B15, PLAAT5, PRR5-ARHGAP8, TWNK, ALOX5, SPA17, CYP2R1, SIGLEC11, TIMM50, VMA12, DPP4, ZNF33B, PRSS50, SLC9B1, HEATR5B, KIF16B, DONSON, RASSF4, GEMIN6, PHACTR4, CCKAR, ALG8, SLC15A3, ITPRID1, BORCS8-MEF2B, KAZALD1, C8orf48, SHROOM1, MMP23B, ENTPD5, MSR1, CFAP96, CMA1, PROM2, GMPPA, HKDC1, ZIM3, MTRES1, DPY19L2, AGAP5, C11orf71, EFCAB11, C18orf54, KRTAP10-5, ADAM33, DNAH9, MS4A6A, GNG13, ZNF439, EMP1, PRAME, KLRG2, POFUT3, TOMM7, TMEM41A, SPATC1, EOGT, TMEM161A, IFI27L1, PPP2R5D, RSPH10B, TBC1D22A, ATP5IF1, ADAMTS8, SLC35A3, KCNIP1, WDR62, CIAPIN1, RBM7, C6orf163, DCDC1, HMGA2, GRTP1, KHSRP, ARMH1, SP140, PRAMEF19, PLK5

Column: 41586_2020_2859_MOESM3_ESM.xlsx-Supp_T18-Unnamed_14
Genes (717): CCDC32, POLDIP2, PTPRJ, NME6, SNU13, CYP2R1, SERPINE1, LILRB1, FBXO48, ADAMTS13, PFKM, VPS37A, STEAP4, KRABD2, NDE1, AURKAIP1, PTK2, HERC2, CAMK2B, CC2D1A, MBL2, PRICKLE4, ZNF93, DYNC1LI2, HTRA2, ULK4, BAHD1, USP40, CCNH, WHR1, CHCHD10, NAP1L4, CCDC8, SETD1B, KIF17, CD164, NRDC, TLR10, RPS2, DNM3, UCN2, MAPK13, PYY, PLAU, ING2, MUC16, KLRK1, SEPTIN8, NAXE, ADAMTS2, REEP5, KIAA0319L, FAHD1, HTR4, RPL36AL, ATG12, DEPDC5, NUP210, SNRNP200, ACADM, STAB1, PLA2G3, AMDHD2, UBE2D3, H4C1, NOX5, TLR6, R3HDML, LAMB4, SLC22A1, MED11, ASPSCR1, SDHAF4, PAICS, TAP2, ICAM4, DDIT3, RPL36, UGGT1, NPC2, GOLGA4, APOL1, MCM2, NUDT13, MCM8, GYPA, TRAP1, PTGES2, ENTR1, CD209, PKD1, B3GALT5, CLPTM1, SPMIP4, CYREN, GPR25, ZNF200, PPIE, MPP7, H1-1, ZNF594, MTRES1, CLEC11A, WDR27, BPHL, GABPB2, RGS20, SPHK2, SIGLEC1, GALNT14, NIT1, EPS15, LARS1, EXOC4, ATP6V1G3, MTCL1, TUBE1, MAPT, LUC7L3, CDT1, SLC25A35, FCRL5, AP3M2, KHSRP, CDH2, NELFE, PDE1A, ARL6IP5, CAST, CD96, LST1, TMC8, HMGA2, LRRC8E, GRIN2A, TULP3, GTPBP8, PAX5, ADD2, MUS81, CFL1, HLA-DOB, NBPF14, KLK12, ITPR3, PTGER3, KCNMA1, GZMB, CTSE, TCF4, PXK, PLCXD2, CYP27B1, LIPC, GPR135, INTS11, PON1, MRPL4, AKAP13, PCDHGB1, PPP1CA, DDAH2, FCRL6, BACH1, MIB2, TNFSF14, CALU, SDSL, SLC25A25, AKAP12, NDUFB9, PTGR2, MRPL10, NEK1, SURF1, NID1, MANBA, MYBBP1A, CIB1, RHOD, AGER, SEC31A, MTRR, UPK3A, PGAM2, TIAM2, ROS1, EMG1, MUC22, NUB1, COPS8, ADAMTSL3, PCDHB8, POLR1C, PLCD4, VEGFB, GUCY1B1, BAZ2B, FN3KRP, ADCY7, HMGXB3, SUGT1, AARS1, ZNF333, HAGH, ERAP2, SNX31, SCARA3, PADI4, EXOC7, HLTF, DGLUCY, FBN3, CHMP5, MPIG6B, NACA, STXBP4, ACAN, MS4A6A, PLA2G4C, FETUB, F10, ETHE1, DAP, CIT, HBG2, LIMS2, ERG, ABCC8, HIRA, IFT122, ACSM4, MKNK2, LCN2, NDUFAF4, SLC29A2, POLQ, DPP4, CFHR5, LIPG, RPS6KB2, PCDHGA6, FDXR, UGT1A9, BAD, CST9L, TUT1, ACSM3, PGF, MMP25, ZNF747, MACF1, SLCO2B1, C4orf33, KDR, WFS1, CAMK2G, LY75, CCDC59, LMO7, IKBKB, SERHL2, DHX58, ASH1L, GPX7, DEPP1, PIK3C3, ST3GAL5, SLC9A4, UMODL1, USP6, ASAH2, SRD5A1, SURF4, AARSD1, DEFB1, AP1M1, XAF1, CUBN, MTHFD2L, RECQL5, NUP98, TBL3, KRABD5, PXN, NAXD, CD38, TSPAN32, MGAT2, SH2D1B, RHOC, TAF15, NDUFS2, MUC1, TAMM41, ACAD11, EPSTI1, DSC3, AOC1, PCDHA2, KCNMB3, KRT16, AP5B1, COQ6, PTPN23, PCCB, NCOR1, RAP1B, TMC6, HTR3A, ZMYM2, FAT1, TUBA3C, SMUG1, CHDH, ANAPC16, ATG7, DCBLD1, GGA3, RNF213, CD55, NR1H2, BCL2L11, CATSPER3, RNF5, SEMG2, PRLR, TMEM33, INPP5D, VTA1, LTB4R2, ACAA1, NOTCH4, ERN2, DNAH1, HERC6, SLC35A3, HTN3, TICAM1, SEBOX, ABCC10, CNOT7, IGF2BP2, ALOX5, PITRM1, AOAH, TIGD6, NFYC, MRPL43, ZNF701, THADA, CHMP1A, MYBPH, CROT, ULBP3, MR1, PPFIBP1, MYL5, ALDH1L1, C5, CSPG4, RAB37, VIP, RIT1, SLC25A40, YWHAH, TRIM25, BTNL2, BAG1, YAP1, DDX60L, SLC30A8, S100A11, METTL9, TTC28, FSCN1, DGUOK, CLEC4A, MCL1, SPAG16, SARDH, PYGL, ZCCHC10, SLC28A1, ANKZF1, PM20D1, PDE11A, CDIPT, GGH, NFYA, P2RX7, ZNF516, CLNS1A, PLB1, IDO1, PKD1L2, MAP1S, OAS1, SLC14A2, CYFIP2, TSBP1, DPY19L3, MAML1, SNX29, CFTR, XKR4, PRG3, CD33, ADAMTS4, LINS1, UCP3, HRNR, FANCI, ZC3H8, HDAC5, CNTRL, SELENOF, TRIM22, OPRM1, RABEPK, PPHLN1, MYDGF, ATF1, APOA2, CALHM6, PSMC6, LGALS3BP, EFL1, GTF2H3, COPS7B, CD36, MAP2K7, CNTN6, KLK11, NSUN2, DNAH8, PAEP, FKBP2, PDE1C, GNLY, HID1, ELAC2, PMFBP1, GRIN3B, SETDB2, MC1R, TGM5, ATP5IF1, SWAP70, BROX, LAMA4, GCAT, LRRIQ1, STAU2, UBR2, NLRP12, UQCC1, NAPSA, ARRB2, CDK5RAP3, ABCC11, SLC9B1, PEG3, PRAME, LAMA2, ZGPAT, HSPB6, DCD, NBEA, SKIC2, PPIL4, DMGDH, SERINC5, ALDH3A2, COMTD1, AP1G1, UQCRFS1, DUSP11, LY9, MX1, PLSCR3, MAP1LC3B2, LSM14B, CLEC10A, CSN1S1, BCAR1, FCGR2A, FCRL2, CEACAM4, STAT2, IL27RA, PCSK5, ERI2, FREM1, IL2RA, TOMM40L, MIA3, POP5, METAP1D, WRN, MAPK15, PSME3, DARS2, EIF4G3, RSPH10B, TUBB6, TPK1, HAVCR1, EVPL, GEMIN6, GPRC6A, DMAC2L, MRPS7, SLC22A4, CYP2D6, NRG1, GLE1, ADAMTS8, ACOT8, TNFAIP8, RUSF1, TMC3, DAAM2, DMBT1, TUBD1, RNASEL, RBM7, CTSW, GOLM1, MNDA, NDUFA5, GPR15, TCEA3, CETP, ZDHHC19, LYST, SLC38A6, ASPM, OXA1L, TNFRSF10D, COX6B2, HKDC1, APEX1, CD1A, CXXC1, DDX49, GIMAP6, MICAL3, TMEM266, LBR, BTN3A2, MMP8, SH3BP1, GCDH, RTEL1, TRIM15, CPM, UGT1A8, NEIL3, ERCC1, ZNF277, ALG14, MRE11, PRG2, GTF2A1, IYD, PPP2R5D, CLEC6A, INTS4, TWNK, TOMM7, CBR1, ITK, NELFB, TG, OSGEP, CTSZ, MTOR, RALB, PLA1A, ACADSB, AS3MT, KLRC1, TRIM5, DLL1, OPLAH, TMEM38B, LPA, KIF20B, SYTL2, NOL9, SP100, TYMS, PPP1R15A, RUVBL2, SLCO2A1, FCN3, TNFRSF6B, GRTP1, SLCO1B1, PLA2G15, LY6G6C, RSL1D1, MIIP, P4HA2, RAN, MYOF, ITPA, DXO, ALOX15, CLEC2A, CNKSR1, WFDC1, FDFT1, TINF2, MYH11, NFATC1, KXD1, SRP19, ATG4B, DRG2, ECSIT, NIPSNAP3A, MAP3K9, FBXL2, FLG, DECR1, MKNK1, EXT2, CPSF6, SLC4A11, F3, PKP2, HINT1, UAP1, KIF2B, ABCB5, LY6D, TYK2, CTNNA2, PFKL, CYP2C8, TUBB3, UGT1A10, PLAT, TOR1AIP1, LMLN, FAM228B, SH3BP5, GAA, CALM2, RPL18, ADARB1, ROBO4, MUTYH, GFM1, MST1R, ADAM18, CHST4, MIS12, NEBL, PDPR, GZMK, TYRP1, GALNS, CD300LF, PDHA2, SARS2, CLU, CD163L1, MMACHC, SLC25A47, SFRP4, ARRDC4, PTPRB, OCM2, P2RX5, SEMG1, ACAD10, ABCC12, HPSE, RILPL2, POLR3C, MGME1, TGM4, TGM7, BICDL2, LSP1, DERL2, TFB1M, NREP, DNAJC8, IFI44L, PCSK9, CRADD, UGT1A7, WDR59, AGPAT2, GLG1, COQ8B, RMDN1, SLC37A4, NCEH1, ATP6V0A1, DDO, MET, METTL1, PCSK6, UBASH3A, ADCY3, SIGLEC5, NECTIN3, SP140, USP39, EIF4E, DOCK1, SMARCE1
